Source: Rummagene, which extracts columns of genes from supplementary tables. Genes are given as human symbols even where the study used another organism, and not in the table's order.

Genes (5): CXCL8, IFIH1, LYN, NCOA1, PSMD1
Column: v1.xml-Table_1-Method; v1.xml-Table_2-Outcome; v1.xml-Table_3-Outcome

Paper: PMC13599811
